Paper: PMC9150319 (part 2 of 3)
Source: Rummagene, which extracts columns of genes from supplementary tables. Genes are given as human symbols even where the study used another organism, and not in the table's order.

Column: 13073_2022_1060_MOESM5_ESM.xlsx-All_SV_events-Unnamed_50
Caption: Whole genome sequencing of **5**  Additional file 5: Table S4. Somatic structural rearrangements detected in the 58 MPM samples
Genes (1816): NISCH, MATCAP1, MAP3K4, CHRNA7, ADAM7, SYNPO2, CFAP299, ZFPM2, MECOM, USP21, TBX22, HDAC9, ZNF695, HECW2, MT-CO1, ZNF451, CIT, SND1, TNIK, ST6GALNAC3, SIPA1L1, ACY3, EPHB6, SCP2, CTNNA2, SENP8, CFAP410, EDIL3, NEK10, NCK1, TYRP1, MYO16, TMEM164, LHFPL3, ALK, KCNMB2, RIF1, EGLN1, SPATA13, SPAG17, NAV2, NBEAL2, TMEM67, GIGYF2, SLCO1B1, PITPNC1, RYR3, AMOTL1, ASAP1, USP6NL, ABHD12, STPG2, NRXN3, NFIX, RIMS3, ZSCAN23, FRMD4B, ZMAT4, DYNC1I1, VAC14, RHOD, ASIC2, GPCPD1, SV2B, MOV10L1, ACSS2, SEMA3D, PCTP, CXCL14, SCFD1, PIM1, PREX1, CRHR1, DIAPH3, LUZP2, C1QTNF9, ATP6V0D2, COL15A1, MREG, ASXL3, TMTC2, ATXN7, SLC35F3, DIP2C, MEF2C, KIAA1958, IQCK, APOBEC1, RPAP2, ZNF292, CA13, ACACA, CPS1, MIS18BP1, SLC25A42, HEXB, PTPRT, PRUNE2, ZNF804B, BRIP1, SRGAP1, SLC25A36, BEST3, CTNNA3, CFTR, DLAT, FAR2, PLCXD3, MAP4K5, TMEM120B, TTC39A, NOL4, GNAQ, NTNG2, KCNK9, SORBS1, NEDD9, IQGAP1, KPNA6, CLCN3, SRRM4, NLRP13, MOCS2, MFAP3L, DNAJB5, RAB6A, ACOT12, FAM168A, LRFN5, COL19A1, DIXDC1, FEZ2, CACNA2D2, MGAT4C, MCU, PWWP2B, NXPH2, GHR, EEIG2, OPCML, SEPTIN9, ATRX, CACNG3, MAGI1, ERMP1, CCDC141, ARNT, SEMA3F, TJP3, NOSIP, TRPC1, ZNF471, HDAC4, MASTL, BOLA1, VGLL4, XKR3, GRAMD1B, SRRM1, TMCO1, FANCC, C1orf50, FUT8, SLC16A3, DIP2B, NHLRC2, CADM2, HMCN2, TBL1XR1, SETD2, RIC1, PCNT, SCN9A, CNOT6, PHF14, TEK, CRIM1, GALK2, PRLR, LRP1B, PPM1D, STX3, TICAM1, ADAMTS17, ATP8B4, COL4A1, TMC1, NUDCD2, TGM1, MAD1L1, ERCC8, COL21A1, ARHGAP32, CSNK2A2, ITGA9, AK9, EXOC5, RTN4IP1, PRAG1, RIMKLB, RAB3C, KIAA1614, PLXDC2, KDM5B, TJP1, PREP, ACSS1, SLC35F1, BBOX1, CD44, GFRA1, TFPI, MVB12A, ARMC2, SHANK1, RXRA, GXYLT2, NEGR1, DDX19B, PREX2, NTRK3, ZNF789, SORCS3, HDX, POFUT3, AUTS2, DNAJC5, NUDCD1, TMEM61, CBLB, DNAAF4, HCAR1, ATP8A2, TMEM94, COQ8A, XKR4, PCNX2, IL15RA, MTMR6, LRFN2, ARHGAP10, CYP2C9, KCNK12, WWC1, CERT1, RFX8, PAH, ABCD3, ADGRL2, TMEM132C, EMILIN2, CNBD1, EPHA7, CLIC5, PCDH7, ARHGEF16, MLF2, ALDH4A1, USP46, IFNA7, IQCB1, MBD5, KDM2A, BLM, CAMK1G, GRIN3A, AQP4, FRAS1, SPOCK1, C21orf58, PIP5K1B, CERKL, MAGED2, PILRA, FLRT2, MT-CO2, SLC38A6, KLC1, B3GAT2, ACOT7, MYO6, PKHD1, PPARGC1B, INPP5F, ATP6V1H, LAMA5, TMEM151B, CSTF3, ZNF786, PDCD1LG2, PHACTR4, CADM4, SNCAIP, DOCK10, RGS9, TRPM7, SYT1, MTHFD2L, IFI44, CPNE3, IFNA8, DAND5, KIAA0586, EXOC6B, RNF212B, DCAF10, EHD1, GALNT18, MEIS1, HDLBP, TMEFF2, VMP1, PDE4B, SPEG, CDKAL1, GRIN1, PJA2, ELP1, PDE11A, ZNF844, RAI14, FKTN, ME3, GPC3, HPSE2, MAST2, UPK1B, BCKDHB, ARID4B, GALNT10, RP1L1, ARRB1, GALNT14, DIAPH2, ETV1, MZF1, SLX9, CNTNAP5, TRAPPC10, KAT6B, ELAVL2, ZNF805, SH3KBP1, CALB2, IPO11, RALYL, DCDC1, FOXN1, CRTC1, SLC8A1, SPATA16, MALRD1, SLC5A8, EI24, SLC6A2, CACNG4, SLC35F4, SMOC2, MROH9, PELI2, CHST9, CNTLN, TMEM132D, TTLL13, ZRANB3, CHORDC1, SDK2, MTRES1, LMBR1, IL1RAPL1, ZFHX4, DAG1, XRCC5, SORBS2, KIAA1328, NT5DC3, ZNF329, FAM117A, ELAPOR2, POLR3B, MISO1, RUNX3, RUNX2, NPHP4, MLPH, TNFSF11, DENND1A, SMC5, COL24A1, CDR2, AKR1C1, CLCA4, TCP11L2, PANX3, CFAP91, MAN1C1, NDUFA8, FBXO40, PSMB3, RPS6KB1, ACSL3, ACLY, MORC1, DGKH, THSD7A, PCDH17, BRINP2, ATP9B, ACBD6, NFKB1, ACADL, CXADR, MDM4, SHROOM3, MYH9, LGSN, BRINP3, EYS, MIF4GD, MT-ATP6, EHF, BMAL1, MXI1, CEP350, GRM8, SNX4, TRAF3IP2, ANK2, ASB13, GCKR, IMPG1, CFAP161, ARMH4, PTPRM, ADGRL3, PROS1, SLC12A2, CADM1, UBR1, FAAH2, CADPS, CD28, HSF5, CNN1, ZEB1, MTMR1, HERC3, SEMA4D, HERC2, DIPK1A, LAT2, WDR62, DR1, MARCHF5, ARHGEF28, PTPRG, SH3TC1, KMT2C, ARHGAP42, MTAP, NEB, RXRG, ZNF385D, NRG1, SLC30A10, STXBP5, FNBP1L, PHRF1, PTPRD, GNA14, CCDC12, SH3D19, DYNC2H1, RORA, ATR, FHIT, ZBBX, PLXND1, WDR17, SOSTDC1, TRDN, KLHDC7B, ZFP91, JUP, UBE2U, SUSD4, ADGRA3, RNF168, TRPC7, USP9X, CDKL2, USP36, SPEN, FOXP1, SLITRK3, IL40, PCDH15, SCIN, EHBP1, CTTNBP2, PEAK1, ZMIZ2, BRINP1, LAMB4, ABCA12, TMEM138, YPEL4, FAF1, AADAT, CCNJL, CACNA2D3, NEO1, ICA1, SYDE2, MYO10, DAB1, NLRP8, ZNF582, PXK, SH3RF2, DNAH6, C4BPA, KIF26B, STON2, HIVEP2, DLC1, SALL2, MYEF2, CDH12, PACSIN2, MCPH1, NCAM1, PTOV1, APBB2, CMPK1, GAS2, RIOK1, GNPTG, BICRA, GREB1L, OTUD7A, SPTLC1, AP3S1, MCFD2, RSPRY1, AP1B1, NALF1, TFPT, FANCL, TMEM178B, MGAT3, SWT1, ARID1B, CEP89, NEK1, STS, LARGE1, PTPRZ1, LMBRD2, MSANTD2, MT-ND3, MARCHF1, CBFA2T2, AHRR, PPM1E, PRR4, GRIP1, GAREM1, CDKN2A, R3HDM2, FGD4, BPTF, IL17RA, KANK1, COL3A1, PTPRR, ZNF30, EXD3, LGR5, ADAM22, DPP10, ST14, RXYLT1, ARR3, STAT4, ANKS1A, GALNTL6, TRAPPC9, GABBR2, MYT1L, FNDC1, LPO, CIAO3, TENM2, LRP1, ARSJ, FPR3, RBM27, AGBL4, RPTOR, DOCK3, ALDH3A1, OSBPL10, CFAP54, SHLD1, CHL1, KCNJ6, A2M, UNC79, ZFP64, UBR3, LRRN1, GYS2, GATAD2B, GAPVD1, CDK6, TTC28, CDH10, GPC5, CDK19, PCGF6, LPGAT1, TGFBR3, LINGO2, CNBD2, ADAR, SORCS1, NDFIP2, LIMCH1, CREB5, RASGRF2, CD55, NRBF2, TWF1, CAB39L, PIK3CB, GABRG3, LRRC1, ANKS1B, MAP2, FAM13A, NRG3, SHROOM4, AGMO, ROCK2, IDO2, COL5A2, CAMK2A, UNC13C, TASP1, PDGFC, ADAMTS12, KDM7A, LDB2, TMPRSS15, MYO5B, MAL2, EPS15L1, MOXD1, ASCC3, CSMD2, PLCH1, CMKLR1, PAK5, NSD1, TNRC18, LRRC52, NF2, DOCK7, RPS6KA5, SLCO5A1, STARD7, ECT2L, GUCY1A2, SCRN3, PCDH9, PMS1, SCAMP1, CRACR2A, PCLO, ZNF804A, CAB39, TPPP, PCSK2, JARID2, CLDN11, RNF128, LPAR3, GNPDA2, FUZ, MLLT3, SRRM2, FREM1, ZCWPW2, ZFAND6, PLA2G4C, CDH3, USH2A, CLEC2A, UBAP1L, DDX60L, DDC, ROBO2, PPFIA1, STAG2, KIT, XIRP2, CUL1, EIF4G3, STMN3, FARSA, GALNT11, NKAIN3, PLPPR1, ITIH6, CD53, FCHSD2, PIWIL4, TATDN2, HSD17B4, C3orf70, APOH, HMMR, BFSP1, AP3B1, TENT5A, ADARB1, ADAM32, PLK1, WDR64, PIK3CD, UTP23, CUL9, ALG6, NFIB, CDH18, WDR7, AHCTF1, ZNF362, GRID2, TRIM35, KCTD15, CSF1R, CYFIP2, ANO6, MAGED1, ST3GAL6, CAMSAP2, MEI4, CPLANE1, PIP4K2A, PRMT2, KCNN2, YME1L1, MYOC, CELF4, FBXL7, GCLC, FBXL12, PDGFRL, STEAP4, FNDC3A, PXDN, CXorf38, PIGK, KAZN, ABCA4, PTPRA, TRHDE, KY, HAUS5, RARB, TMEM200A, CDH17, C9orf72, ZNF197, LPP, PDE4D, ORC3, FAM149B1, EXOSC8, CD96, KDSR, CPXM2, ODF2, ITPR2, LIMS1, DLGAP4, TMOD3, COL25A1, COX7A2, MYOM1, POU2F1, KLHL14, ANKFN1, SIMC1, TBC1D5, LSAMP, ZNF730, ANKH, COBLL1, CES5A, CUL4B, ABCC12, SDK1, GABRA2, USP26, CAAP1, CCDC7, KRTAP1-1, CACUL1, GRM5, PIK3C2G, KLK9, ARID3B, RSRC1, CAST, SLC6A15, FLT1, PLCL2, AP2S1, TOP2B, PRDM16, OBI1, NAALADL2, DERA, ASCC2, GRM1, CSPP1, ANKRD26, MRPS18B, SLC17A8, CNTN3, NDUFAF2, CAMK1D, RTN4, CAPN13, CES1, SPAG16, ECT2, BAHD1, MSR1, SNTG1, MEIS2, PACRG, KCNT2, NELL1, CUL2, ZFHX3, TJP2, ACVR1C, UNC5D, EQTN, MUC19, ATRN, RAB27A, ZHX2, C12orf42, LRIG3, TUSC3, ELMO1, CABCOCO1, ZNF506, NCBP1, DHX30, TMEM38B, PHF20, ABTB3, SCMH1, DNAH5, MIDN, RASGEF1B, CTR9, MAPRE3, DLEC1, ZNF578, C1orf21, SV2C, PID1, C2orf80, STAG1, WRAP73, PLXNA4, EFCAB11, DYNC2I1, TOX, MT-CO3, NAA15, ABCA13, SYNDIG1, TMEM87B, MRPS9, POC1A, SVOP, COP1, TMEM181, LNPEP, MRPL22, PTGER3, GDPGP1, SLAIN2, NCAM2, IMMP2L, MANBAL, CXCL13, EEF1AKMT1, CLSTN2, JPH3, FCHO1, ANKRD6, STXBP4, KLF7, TRIO, HS3ST5, FSD1L, GABRB3, NMNAT3, ARFGAP3, CLCN5, TCP11L1, DDX10, KIF17, MSH2, ATP13A4, ROBO1, ELL, MED9, MT-ND1, MFHAS1, NWD1, TTC34, CMYA5, DGKB, PEPD, LYVE1, DLG2, CHGB, CHN1, NRAP, CERK, CD164, CNOT4, PPM1A, DNM2, COL9A3, MID1, NTM, NRSN1, ADGRG7, PDZRN3, PSG8, RNF152, KIF15, FOXJ3, ANKRD31, DACH2, PLCB4, PLVAP, EMILIN1, KCTD16, MAPK10, ENOX1, DOCK1, TBC1D30, SPTBN4, ADGRL4, CEPT1, TTC16, CELF2, PCSK5, ADAT1, HSF2, GCN1, ANGPT1, EPB41, FBXO43, PLD5, ARHGEF37, ELOF1, LOX, TTC7B, PRDX6, ST6GAL1, POLDIP3, UBE2R2, ENY2, GPC6, TXNL4A, MRPS14, TMEM273, ADGB, CKAP4, ZNF436, DMD, AKT3, STAB2, ADAM9, LDLRAD4, TAFA4, FMN2, BBX, FRMD3, FUT2, SIK3, VWA5A, MFSD1, RCN1, MRI1, RP1, GARRE1, THSD7B, PMM2, ERC2, ANO4, CHD7, DNAH14, VPS13B, SLC2A13, REPS1, RUNDC3B, GDPD5, PANX1, RASGRF1, NLGN3, PSMA1, DTWD2, GABRB1, DIO2, ADCY8, SEC14L1, LCOR, BLTP1, ANKRD44, CHSY3, DPM1, ZNF438, C12orf56, ATRNL1, MAN1A2, ME1, LRRIQ3, EDA, IKBIP, F13B, HS3ST3B1, RAI1, MYH15, LRP2, ITIH4, TMEM218, NDC1, PHACTR3, CACNA1B, R3HCC1L, RNF4, RNASEH2B, GFM2, GATB, CPAMD8, SLC38A4, UNC5C, SUPT20H, TNR, ACTN4, ZNF462, POLA1, RSU1, RB1CC1, DCC, TBPL2, KDM3B, PUDP, NRXN1, CDC27, SIL1, SOX6, NUP155, KIAA1217, TSHZ2, CADPS2, HEPACAM2, DACH1, KCNAB2, SCUBE1, METTL15, KCNQ1, GLYCTK, SIAE, CYYR1, MCTP2, KCNB2, TTC12, FBXO33, CEP83, FBXW7, OCA2, HCN1, DNAAF9, COL4A2, DTL, MAGEB1, CSF3R, PARD3B, SNTG2, SCN11A, ATP11C, TESPA1, LEMD3, PTAR1, ABCC4, SIGLECL1, SGCD, SLC24A2, NIPSNAP1, CYCS, SASS6, OSGEPL1, FRMPD4, BRD10, NCKAP5, LDOC1, MED27, PTPN12, PDZRN4, SIRAL2, APBA2, PLEKHA6, STXBP5L, SLC4A10, MEF2A, TTC39B, XYLT1, CUBN, TAS1R1, PRIM2, MRPS30, MPDZ, NCOA7, SHISAL2A, ZNF100, PRRC2C, NTRK2, HEPHL1, GRM4, COL22A1, ZBTB16, MBD1, ZNF28, SMCO4, PSME3IP1, CACNA2D1, SLC15A5, PPM1B, FAM78B, CCDC60, VEPH1, OR4N2, VWCE, FOXP2, PIWIL2, PAPPA2, CUEDC1, EPSTI1, PTK2, DEPTOR, CPEB3, PON1, INF2, CALCOCO2, GJB7, MGA, EVL, MAST4, AMPD3, BRDT, APOOL, UTRN, IFT43, AEBP2, AKTIP, SAMD5, CLIC2, BEND4, EFNA5, GNAO1, SFMBT1, MMRN1, SYNE1, SUPT3H, DYRK1A, ATP10A, CDC23, ATG10, SYNPR, DSCAML1, HIPK3, TACR1, PUS7L, DGKI, AOPEP, IMPA1, UGT2B4, KIAA0825, ADD2, SF3B4, NFE2L2, RABGAP1L, BAP1, MT-ND4, KDM2B, ZNF260, IGFN1, BACE2, CHN2, RPS6KC1, CCDC40, CCDC179, CEP128, CTNNB1, FUT9, SOCS5, MAPK4, PRX, ADAMTS6, FST, ZNF83, NXPE2, DAB2IP, CACNA1E, UBE3C, CALCR, FGF12, KCNA1, C6orf132, NOTCH2, MAML2, KIF9, MARCHF2, FXR1, TOP1, PHF7, PICALM, USF3, PRICKLE2, SAXO1, CFAP58, TMEM260, PATJ, CDH8, GRIK2, NCKAP1L, NELL2, CHST14, GRIA1, UGGT2, CDC20B, TMPRSS11F, PPFIA4, ATP2B2, TNKS, KATNA1, SLC12A8, RADX, PNPLA6, SBNO1, SCD5, SYT14, COL14A1, ARID2, RILPL2, CCR2, SKP1, VXN, LPA, SLC36A4, PGM5, GMPR2, MAP3K1, COLGALT2, ECD, ESRRG, SHROOM2, CCDC30, R3HDM1, CRTAC1, GRM3, OSBP2, C9, SH3GLB1, GLCCI1, AKAP6, CEACAM21, DPP6, LATS2, SAMD4B, ZBTB2, ARHGAP22, SCN5A, PRR16, CTIF, ATG4B, COMT, HGD, MARK1, NLGN1, SESTD1, COL23A1, SLCO1C1, ELOVL4, CALD1, ADIPOR2, TMEM245, FMN1, BARD1, CAPS2, PRMT3, RHAG, NCOR2, CCDC170, VAMP4, TBXAS1, MIPOL1, SLC9A3, NAPB, CD47, KHDRBS2, CST5, SLIT3, PDCD6IP, LRRC49, CRACD, TEX264, FAM135B, DNAI4, NOTCH3, RAB3D, SMG7, GRID1, CRYBG2, SOX30, AGPAT3, GLT1D1, EPHB1, TCF7L2, JAKMIP1, PPHLN1, RNF111, CPM, SENP5, MYO7A, CD163L1, PKP2, ZNF43, SLC26A4, SACK1E, NEBL, TRPM3, MYOM3, PDCD2, ADGRE3, DAPP1, VANGL1, FOXN3, ERCC2, PLCL1, LIN28B, LEKR1, NRP1, HELZ2, ACAP2, FTCDNL1, ELMOD3, TBC1D2B, COX6C, ADGRB3, METTL24, PTPN13, GNG2, SCN7A, ZNF544, PLGRKT, PKP4, MACROD2, NPC1, CCDC102B, FXR2, DSG2, RYR2, C3orf49, LSM4, CPSF2, ZNF667, LAMA2, PPP1R3A, SPG11, HECTD2, POGLUT3, RBFOX1, SYN3, PRKN, EVI5, CYB5B, NBR1, TAFA2, TCEA3, NMNAT2, NFIC, FOCAD, CFAP70, TAF2, ABLIM3, CLVS1, CTNND2, EPHA2, ANK1, ZDHHC7, BCR, UHRF2, SERTAD4, TSGA10, TMEM116, DTNBP1, SACK1F, CDH9, DIMT1, TBC1D32, NMD3, RSPO3, CAPSL, C10orf71, ZNF558, SLC7A7, GPI, PLAA, PRKCH, SPOCK3, TRIM66, SPATA22, ZFP69, HK2, SLC4A4, RALGAPA2, QTMAN, CCSER1, NR1H4, LMO7, PBX2, FHOD3, MAP3K2, GPR158, CCDC38, FAM76A, FAT1, DHRSX, ANKRD28, CDK1, SKA3, GBP2, CHRM3, NFATC3, ZNF331, ADAMTS9, MYRIP, PPM1F, SPAG6, KLHL1, IKBKB, CRB1, ENTREP2, EXOC4, SLC44A1, KANK4, HHAT, GALNT13, CUL5, DNAH1, FHL5, DLGAP1, RPE65, EPHX4, MT-CYB, ZNF714, ASTN2, CSMD3, TMEM161B, TAF4, ZDHHC2, PTPRK, AVL9, SLC25A18, FGF14, STXBP6, SLAIN1, VAV2, SSUH2, ITGB3BP, ZDHHC14, RHBDD1, GPC4, SLC44A5, SMAD4, KCNIP4, TSPAN14, SNRPN, C1orf141, MUC16, HIVEP1, TTC7A, FBXL2, LRRTM4, LRRC4B, MAGI3, LTBP1, EPHA6, DDX60, ARHGAP15, MAGI2, SMARCA1, HTR6, ABLIM1, LRBA, TAOK1, NOVA1, IL1RAPL2, NAV3, WIPF1, RUFY3, CD86, CRTAP, FRRS1, CSRNP3, ESYT1, HYCC2, GRIA2, NEDD4, AKR7A2, AFF3, CDH13, CDCA4, NDUFB6, SNAPC3, ELMOD1, WNK2, APCDD1L, CXCL12, SCGB2B2, SLC7A11, CWC27, SULT1C3, WWOX, CACNA1D, PIEZO2, FGD3, ZFYVE16, DNAJC1, CHD1L, WDFY3, ANO2, CENPP, B4GALT1, ADARB2, GRAMD4, NFU1, NMT1, PTPN14, BEND2, SCN10A, ATP6V1E1, FSTL5, TSLIG1, ESR1, GRIA4, PGAP1, WDR70, PBRM1, COL4A3, LMNTD1, GADL1, RFLNA, SOX5, CCND3, TDRD10, ASB5, FER, DSCAM, ZNF365, GPHN, PRRC1, EYA1, TBCK, SMCHD1, CEMIP, ERBB4, CIBAR1, HS6ST3, NFX1, BTBD8, CUX2, DAPK1, MUSK, BLNK, MAN2A1, FAM227B, SMARCC1, CRPPA, CA10, AGO3, UBIAD1, PIK3C3, KCNH7, CACNA1A, MARCHF11, FAM149A, PPL, RNF141, CXXC1, SLC25A21, CNTNAP2, SLC30A9, CDC42BPA, PARD3, ALPK1, UBASH3B, SOS1, SPSB4, FSTL4, CECR2, SHC3, SORCS2, DROSHA, RAB30, ZCCHC24, PRKAR1B, APEH, UBE2D3, ACYP2, PLIN5, NSD3, TPRG1, TERF2IP, C8orf34, SPATA24, MLF1, TMEM117, ZNF461, PIWIL1, SBF2, ZDHHC6, ITGBL1, RFX7, ANO3, PDE4C, AFAP1, BCAS3, CREBBP, IRAK1BP1, PHACTR1, TP53, LRRK2, IFT74, TACR3, COL4A4, SGCZ, LBX1, ZNF414, EYA4, C1orf94, MT-ND5, COL6A6, TERF2, KBTBD3, STK38L, SIRT5, ZPBP, PRKRA, SPATA17, MSI2, VSIG10, GLS, DNAJB9, PARPBP, H2BC18, LANCL1, POLR2C, NALCN, DAAM1, DICER1, KCNAB1, SAMD3, OR2L13, NOD1, MECP2, XIRP1, SNAP91, CSMD1, LAD1, ITFG1, LYPD5, MYOM2, PFKFB1, VWA8, ZNF407, PTEN, CEMIP2, PROX1, RAPH1, NEUROD6, ADAMTS20, LRRC4C, LRRIQ1, KSR2, C11orf65, E2F3, PLCB1, CENPF, TAFA1, PDLIM2, WDFY4, SLC5A1, CYP7B1, PRKG1, ELMO2, NKD2, CREB1, PKIA, ULK4, ZNF808, TMEM183A, RELN, ABCC11, RGS7, MED12L, SERINC1, SLC24A4, ADAM12, VPS26A, TXNDC5, NYAP2, RAD51B, CFAP20DC, BTBD10, SFXN1, INSL6, SEMA5A, KLHL18, RHPN1, QRICH2, CCDC61, CAMK2D, CENPC, GPD2, ADAM19, NKAIN2, GPM6A, IRAG1, LATS1, TENM3, KTN1, PPP3CA, PPP1R17, LMX1A, NFIA, ARNT2, NEK6, SULT6B1, GPNMB, SETD3, COL5A1, LURAP1L, PIBF1, TTK, RUVBL1, PPP1R10, RRAGD, GOLGA4, ARHGAP23, AGBL1, OR5V1, ZMYM2, KANSL1, LHX8, PTPRN2, TLL1, RIMBP2, KANSL1L, CPA6, ASPH, PPIA, UQCRC2, KCNJ16, OSBPL6, ZFP28, RIMS2, QTRT1, HSD11B1, HTR4, ZC3H12A, NDST4, YTHDC2, RASEF, SUMF1, TEX9, CCDC178, FGF13, OR52A1, TRPC5, WDR41, BACH1, ADAMTSL1, TCF4, NHSL2, VSNL1, RNF182, DMTF1, PKD2, TSPAN9

Column: 13073_2022_1060_MOESM5_ESM.xlsx-All_SV_events-Unnamed_51
Caption: Whole genome sequencing of **5**  Additional file 5: Table S4. Somatic structural rearrangements detected in the 58 MPM samples
Genes (1800): GALNT18, BCORL1, MTMR1, LEKR1, CPAMD8, MT-ND1, RALGAPB, YME1L1, SGCZ, PRKRA, SREK1IP1, BCR, ZNF420, LPA, RAB2A, BTRC, WWOX, TCF7, CABP7, DYNC2I1, EEF2K, CAPN13, APOH, PBRM1, KHDRBS2, OR2L13, CCDC93, ZNF79, KCNAB2, PIK3C3, TTC7A, USP26, NEDD4, DNAI7, RERE, MAML2, COL6A5, GXYLT1, CTTNBP2NL, TMCC1, PPP1R9A, PMEL, ICMT, WDR64, OSGEPL1, EHBP1, SNTG1, RTN4, HNRNPAB, MS4A13, CAMK1D, CFAP410, EFCAB6, ADORA3, PARD3B, ZNF471, RPS10-NUDT3, FAF1, PLIN5, UBE2E2, PACRG, MBD1, ZNF730, LDLR, HS3ST5, RPE, MLLT3, GRIN1, C8orf34, TMEM132B, TRPM3, PPA2, SLC24A2, JPH3, PPM1B, APOOL, NLGN3, IL17RA, BACE2, MYO7A, DYRK1A, KMO, SYT6, CIC, ZBTB5, THTPA, ANKRD44, UBE3C, MYH9, COBLL1, VXN, USF3, NCOR2, PARD3, ROBO2, MAST4, PCDH7, TTC39A, PTPN13, TP53, SLC6A11, RFTN1, CLSTN2, ZNF260, BMAL1, TENM4, BRINP3, COL22A1, SCYL3, FOXN1, NRG3, TCP11L2, BRINP1, KIF9, DROSHA, GPC5, CYB5B, GALNT14, MED23, MPDZ, SIPA1L1, FRMPD4, HHAT, NSUN6, BBX, SUGP1, PLVAP, GABRB2, KTN1, FANCL, TRMT11, RHPN1, CDK1, ZFP91, IDO2, ZNF844, TIAM1, TMEM143, PRR16, PRX, PRIM2, KCNA7, ZFHX4, KANSL1, COL21A1, SNAP91, NRAP, CYP7B1, ZC3H12A, MTMR11, LDB2, HIVEP2, PTK2, ATP8B4, WDR70, BFSP1, ADGRG7, LRRC4C, TESPA1, ABCA12, AGK, SLC7A11, SNTG2, MT-ND3, GAREM1, DDAH1, RBMS3, GABPB2, VEPH1, KRABD5, IKBKB, DGKI, CLP1, VPS13D, TRAPPC9, NCBP1, RALA, EFNA5, ZNF544, HS6ST3, MAP3K2, POU2F1, CYP2C18, APBA2, CEP290, ATP6V1H, POLA1, C4BPA, TPPP, ARRB1, RIOK3, PAH, SCAMP1, LBX1, NFIC, KLHL1, GLDC, CDK6, MYRIP, NEGR1, TBC1D2B, RFLNA, PLPPR1, BPTF, CXADR, NCKAP5L, IRAK3, KCNJ6, SULT1C3, GPR39, SLC8A1, HMGN2, LIMCH1, BLTP1, TASP1, RXRG, ETV4, SLC9A3, STARD7, PMM2, EXOC4, LPGAT1, MICU3, SPSB4, ME1, CFAP70, CDKAL1, PACSIN2, SORCS1, SEZ6L, MAD1L1, PRRC1, SDK2, SND1, BCAR3, CBLB, ELMOD1, SETD2, EFCAB7, TMPRSS15, OSBPL8, EVL, CLDN10, FAR2, CHN1, ADGRB3, HOXA3, SNX5, SPATA16, VSNL1, ANKS1A, RNF168, HDAC4, SPANXN4, CENPK, NDUFB6, ZNF616, R3HDM1, USP51, NFX1, ACOT7, CNR2, SEC14L1, LSAMP, IL1RAPL1, WASF2, CDH17, ENOX1, FSD1L, HTR4, TGM1, SHROOM2, LRFN5, CHSY3, ANGPT1, TRAPPC10, MYO3B, ERBB4, GRM8, KHDRBS3, KIT, C12orf42, LAMA5, CA13, CCDC57, CRK, EPHA7, GATB, PIP4K2A, NXPH2, RDX, ELMO2, AKAIN1, MSRB3, NFE2L2, DST, RFC1, POLR3B, EMP2, ARNT2, C11orf65, PLCXD3, HERPUD2, CENPP, MIF4GD, AEBP2, ANGPTL5, SOSTDC1, DSC3, MIDN, STX6, PDE11A, ARHGAP6, RORA, AKAP6, PLEKHA5, LIPE, ZNF385D, DNM2, CLIC2, PTTG1IP, SCGB2B2, PCDH15, PSG8, PKD2, SIRAL2, GALNT13, STS, PHF20, ACSS2, RIMS3, CADM2, PARM1, KLHL18, MYO3A, PLD5, AKT3, DOCK1, MEGF9, APCDD1L, SMYD4, TFPT, LIMS1, DGKH, FCHO1, HIPK2, PRMT3, NMNAT2, SOX30, EPHX4, HIPK3, WDFY4, ADAMTS20, L3MBTL4, PNISR, LAD1, PEX5L, RP1, TOM1L1, SLITRK3, GCC2, ELAPOR2, TACR3, PXDNL, TNIK, HCN1, PHACTR3, ZFPM2, ATG4B, ANTXRL, SLC17A7, SV2B, CHRM3, TAFA1, TTK, GRM1, CDH18, LHFPL3, FLVCR1, KCTD15, LRRC56, PREX1, SAXO1, TRABD2B, MIPOL1, SLC25A18, PRUNE2, RIOK1, CACNA2D3, STPG2, PPM1E, ASPH, TCF4, FHIT, MT-CO3, PRKG1, TCF7L2, SACK1F, CDK19, MAN2A1, WIF1, MOXD1, PPFIA4, CERK, APMAP, GNAQ, CYP2F1, CUL9, GNGT1, PTPRR, MYO5B, NT5C3B, VAV2, SCMH1, SSBP4, PDE3A, CSF1R, KCNQ3, SRRM1, SI, CIBAR2, TSPAN9, ATP23, R3HDM2, IL15RA, BCKDHB, COL23A1, PDZRN3, NDUFV2, RNF150, TTC12, NISCH, JARID2, SPATA24, ERMP1, ALDH4A1, KLF12, POFUT3, WDR62, SKAP1, SENP8, TSPAN33, ATP8B1, PNPLA6, PDE4C, CTTNBP2, BCL2L12, CLIC5, AGBL1, VPS8, DNAJC1, NBAS, CKM, AHNAK2, OSGIN2, EHD1, SMC4, FAM135B, TLL1, APOBEC1, SRC, GAS2L3, MOB1B, ROR2, CNOT6, GNG2, RMND1, OVOL2, RNF128, FLT1, PHF3, PREX2, SLC16A7, PZP, SNRPN, RSPO3, C6orf132, ZNF582, SH3RF1, ST7, GPC6, KCNMB2, LRRFIP1, PHF14, DISC1, R3HCC1L, CELSR1, CECR2, USP46, ANKRD6, SERPINB6, RABEPK, PTAR1, KIF2A, CRISP1, NKAIN3, DTL, RPS6KA5, RNF152, YAF2, EIF4EBP2, CST9L, DCLK3, TMEM87B, SLC2A13, GFM2, PANX3, CADPS, PIP5K1C, WTIP, DDX19B, UBE2G2, DAAM1, BEND2, SMOC2, CSNK2A2, TRPC7, PDCD1LG2, ARFGEF1, MUSK, KIAA1328, MREG, FAM131C, NOL4, TMEM183A, DENND1A, SCP2, CXCL12, CDH22, RBFOX1, CALCR, UBE2U, TTC21B, CNGB3, CTNNA2, N4BP2L1, SPPL2A, NDUFAF2, SLC12A6, ASB16, AMPH, BRIP1, EFS, SNX16, SOX6, CEMIP, ATP5MG, ECT2, CSPP1, RHBDD1, ZNF83, LTF, ATR, MYCBP2, OSBPL10, SH3D19, ESR1, CELF2, MTRES1, KCNAB1, SEMA6D, PLCB4, E2F7, CRTAC1, OSBP2, NALF1, SMC3, MECP2, GPHN, LMNTD1, CPS1, F13B, RAB30, AKTIP, LGR5, SGCD, MYO10, IRS1, BAP1, COLGALT1, ULK4, FRYL, EMID1, GRID1, TMEM245, SPANXN2, MMRN1, BEND4, FRMD5, ZNF331, RASGRF2, RIMBP2, CCDC12, DYNC1I1, PIP5K1B, ANKRD28, ELAVL4, OPCML, RAI14, DNAH6, LAMB4, NFU1, ZNF850, CES5A, GALNT11, XKR4, NDST2, HIVEP1, CDH10, PRMT2, RP1L1, RGS7, PCSK2, SUPT20H, HEATR5B, NOTCH3, ABHD12, LPP, RAB27A, DLEU7, CHST9, ST3GAL6, CPXM2, GATAD2B, MXI1, ARHGEF10, WSCD2, LRP1, TBX22, DPP6, ZNF804A, TRIM66, ITGA9, TMEM117, CTNND2, METAP1, MTAP, RAD23B, EYA2, OBI1, SLC3A2, ATP13A4, FGF12, CCDC160, DAPK1, TXNRD2, SAV1, SOCS5, XKR3, CTNNA3, STAB2, KRTAP1-1, FAM171B, NAALADL2, CTNNB1, TGFA, GPR158, MYOZ2, IRAG2, NLRP8, FBXW8, LDLRAD4, RPS6KC1, ALK, MRPS9, KIAA0825, TSPOAP1, MECOM, FH, PTPRM, SLC35F1, STX3, RALYL, DDC, DOCK10, CSMD3, INPP5F, PIWIL2, EIF2B5, ANXA5, DNAJC24, MARCHF8, RCN1, EMILIN2, PXDN, USP9X, STK38L, SBF2, KCNN2, RANBP3, CSDE1, CACNG2, ZNF805, GNAI2, RBPJL, SHC3, SEMA6A, ZNF329, MAGI2, CACNA1B, FUT9, ASTN2, NTRK3, IL16, SLC25A21, ESRRG, GUCY1A2, CSF3R, PRKN, PIWIL1, NOX3, MYOM1, RPTOR, APBB2, FAAH2, MT-CO2, DDX10, NEK6, PTPRN2, NHSL2, PDZD8, SENP6, TMC1, SCFD2, IPMK, ZNF804B, SLC4A4, PYHIN1, NBR1, NDUFV1, ZBBX, RASGRF1, SPEN, ZNF800, STXBP6, ADAM32, MAPK4, ZNF277, HS6ST2, LRFN2, TMTC2, CDK7, SUSD4, CPM, GNA14, TRABD2A, PLAA, GABRB3, WWP1, CARD14, ACBD6, YEATS2, PELI2, CAST, KIF26B, CCDC32, C11orf71, GLT1D1, SLC44A5, COQ4, ZNF669, EIF2AK3, MSANTD2, IMPG1, TUB, MCU, ACVR1C, HSF2, EYS, TRIM69, XPO4, FLII, SPOCK1, CLOCK, WNK4, NMNAT3, LMBR1, ELOVL4, FER, NOD1, ABLIM3, COL14A1, ATP10B, ZEB1, PDGFD, TOM1L2, LIPI, FRMD3, SUMF1, TOP2B, ELAVL2, B3GNT3, KCNB2, ZMIZ2, FOCAD, ZBTB7C, ZYG11A, SLC10A6, SYN3, ITPR2, CAMK2D, NRBF2, ANKMY2, ZNF276, EPC1, TRAM2, SNAPC3, NET1, FHOD3, FRMD6, KSR2, ADARB2, PPP6R3, PITPNC1, KCNIP4, DTNBP1, LRRC58, C10orf71, PRAG1, TSGA10, SLC38A6, RGS9, CRISPLD1, CLEC17A, FBXO33, ATP2B2, FLRT2, RAD51B, INSL6, ADAM12, USP15, C9, DAND5, ME3, ARID1B, EXOC6B, LARGE1, JUP, KIAA1217, ARHGEF16, ZFHX3, CALCOCO2, CIBAR1, TRPC5, CAPN3, WIPF2, ARHGEF28, WDR73, SPAG16, NME5, BLM, VMP1, MARCHF1, MEGF8, CERKL, MT-ND4, ZNF43, LRBA, GABBR2, CUBN, HLA-DQA1, MSI2, ACLY, IL1RAPL2, ADCY5, ROBO1, PKHD1, INF2, ARHGAP32, ST6GAL1, CRACD, MEGF11, VSIG10, ACADL, SLC16A9, BDP1, RUSF1, EEF1AKMT1, SLC6A15, LUZP2, TNFRSF8, USP45, KIF20A, PILRA, NELL2, CADPS2, BCAR1, NTRK2, RBBP8, WWC1, FAM117A, RNF4, STAT4, PCNT, ROCK2, TRPS1, TAFA2, NTM, SLC35F3, RPS6KB1, NLRP14, ADIPOR2, FOXP1, UNC80, SNX30, UTP18, DNAJB5, DLGAP4, UNC79, MT-ND5, C12orf56, HSD17B11, UGGT2, YBX1, PRKCH, NCOA7, ZNF280D, SIAE, ENTPD3, ASXL3, SMARCC1, UNC5D, FBXO38, KLK12, PFKFB1, SLCO1C1, SYT2, CNBD2, CR2, PTPRT, NRG1, MAGEB1, MEIS1, RUNDC3B, LATS2, FAM149B1, CUX2, ANO4, LPAR3, TRHDE, DACH1, FMN2, ZNF596, FAM168A, ATRNL1, IRX4, C2orf80, ABLIM1, TSLIG1, NEDD9, CACUL1, COL4A4, CDH13, CHST8, MAGI1, TRPC1, IL12A, PDZRN4, PODN, SORCS2, NAA15, HPSE2, GALNT10, PXK, ZBTB16, ZNF846, MLPH, CIAPIN1, USP22, ZBTB2, GNG7, ATP1B3, NAPB, GRIP1, STON2, SPOCK3, SLC30A9, TACC1, SMAD4, STARD9, SKA2, LPO, ARNT, ALAS1, TACR1, SYNRG, KDM3B, IFT57, TIMD4, UBR3, CYFIP2, EPHA2, MAN1A2, HDAC9, DSCAM, ZCCHC24, RALBP1, RALGAPA2, DPP10, PCGF6, TAOK1, ADAM7, KMT2A, VASH2, CADM1, TAS1R1, ZNF860, TMEM51, SPATA13, TMEM132C, SMPD3, FGF20, ALG1, ADAMTS19, SLC26A5, ADGRA3, CDYL2, BRCA2, CLVS1, CDC27, HMMR, AGMO, CTSL, PID1, OTULINL, PDZD2, TMOD3, PTPN14, RAB6A, RSRC1, MTCL3, CMKLR1, ASCC2, CEP128, FAM171A1, ADAM22, SCN7A, PRORP, IFT43, NEO1, GABRB1, FAT1, ALDH1A2, MTHFD2L, ZFP64, ARHGAP21, AGBL4, LIPG, CDH9, KLHL9, MAP2, FGGY, WDFY3, KIF5B, CDC14A, YEATS4, PSME3IP1, IQCB1, MSR1, PJA2, HCAR1, KDM2B, NRXN3, ATXN7, CD274, PIK3C2G, CCDC170, GALNTL6, FRK, PLGRKT, SOS1, NEBL, TUBA1C, TTC7B, MGAT4C, LRRTM4, DRGX, SLAIN2, SLCO1B1, SLC25A3, MAP3K4, NCOA3, TRPV6, TENM2, TSPAN2, LSM4, ADGRL2, MT-CYB, ABTB3, EXOC5, EVI5, TMEM132D, DAB2IP, TG, MEIS2, GRIA4, KXD1, ZFAT, AFAP1, ACTN4, CTIF, NSD1, GPD2, AGO3, ZNF578, MANEA, KANK4, GMPR2, HERC3, LEMD3, IFT74, UTP23, ALG6, XYLT1, GLS, ATRX, RYR2, IL40, CD164, PKP4, ZNF766, MYOC, LDLRAD2, MAPKAP1, PTPN12, DSCAML1, ASIC2, CENPC, FAM199X, NF2, ATP6V0D1, RAB40C, HECW2, PAK5, XIRP2, NUDT4, DENND11, CXorf38, NAP1L1, NYAP2, SCN11A, RIC1, SKIC3, GXYLT2, SORCS3, GCN1, ZNF565, NSMCE2, STXBP5L, PCBP4, AHR, EHF, BBOX1, NUDCD1, SERPINA10, C3orf49, NSD3, ADAM18, LRRIQ3, TENT5A, DBF4B, WIPF1, SUPT3H, RPL22L1, SACK1E, NCK1, AOPEP, CD44, CFAP299, MED27, ANKS1B, GDPD5, CTBP2, EPHA3, BRINP2, MFSD1, VWA5A, NOTCH2, ELMOD3, ADAMTS9, DNAI4, TENM3, ARHGAP42, RELN, ERI2, LRRC4B, BZW2, AK9, SKA1, TBPL2, CDH20, XDH, MLIP, CCNJL, CDH12, CEP112, CCDC148, NEB, FGD4, FBXL12, AVL9, CC2D1A, VGLL4, MYO16, FIP1L1, GPX3, PRDM5, ZMYM2, RNF111, LRRC1, BMP5, TRIO, DLC1, HYLS1, SMC5, SOX5, HMCN2, TERF2IP, ACAP2, ALKBH8, AUTS2, CIT, SLC5A1, GRID2, GRAMD4, GRAMD1B, TNS3, CHGB, STAG2, ARHGAP35, WNK2, PTPRK, NDFIP2, PRKAR1B, SPTSSB, MED9, PPL, MGAT3, DPYSL3, NFIX, GABRG3, SCD5, MYOM2, SLC30A1, FST, NCAM2, TDRD10, OPRL1, RFX8, LARS1, GPM6A, DACH2, GALK2, ARB2A, SLC15A5, WASHC2C, IMMP2L, ADM2, MMP8, PCLO, TCN1, LMO7, MEF2C, MORC1, CRACR2A, MS4A12, PLCB1, ACBD5, AP3S1, PDLIM2, THSD7B, GDPGP1, MRPS30, MISO1, ELF4, ZNF462, SDK1, IFI44, CHD2, MCPH1, MYO6, SSUH2, FAM78B, PDGFC, MEF2A, TTC28, RB1CC1, ATP9B, PPIA, TBC1D5, SCFD1, VPS13B, DAPP1, STX2, MTMR7, DIAPH2, ZNF695, UBR1, CDH3, GCKR, RIMS2, SLC6A5, YES1, QRICH2, SLC35D4, CNTN3, SMG7, IMPA1, TRDN, FNBP1L, CRTC1, AKR7A2, DLG2, CNTNAP4, TJP1, C19orf53, KPNA6, MARCHF9, MOV10L1, STXBP5, BICRA, CLCN5, MROH9, MAP3K20, CEP152, CYP4F11, COX7A2, SLC2A9, ANO3, SLC44A1, SLC30A10, DEPTOR, DLGAP1, TMEM38B, PTPRD, THSD7A, PLXNB2, UBE2D3, POLI, SLIT3, CNTLN, NAV3, MCTP2, SLC35B3, DIO2, TAF4, ADAMTS17, TUBB6, ANXA10, TEK, ZNF506, CBFA2T2, VAV3, PREP, RXRA, MYO9A, PDE4D, CFAP161, PPP3CC, WDR41, CXXC1, IGFN1, GAPVD1, BOLA1, DMD, INO80, PDE4DIP, DNAJB6, AKR1C2, FBXW7, PRKG2, EI24, MYO9B, SET, DTNA, KIF17, ABRAXAS2, PDE7A, SHROOM3, GPC3, DCDC1, RABGAP1L, NKAIN2, SPAG17, ITCH, MARK1, PIBF1, PIK3CD, DNAJC15, UBASH3B, NEK4, PIK3R1, NR1I2, ADAR, CSMD1, NQO2, COPS3, ARMC2, PYGL, TPTE, CFAP61, LVRN, TESC, WRAP73, DCUN1D4, LRP1B, TSHZ2, RBM27, ARHGEF37, BTBD16, SPATA17, KDM2A, C1orf50, CCDC60, FXR1, EZH2, CYB5D2, TXNDC5, KREMEN1, LCOR, TMPRSS11F, CD55, CERT1, MITF, AP3B1, MACROD2, QTRT1, IMMP1L, CACNA1E, PLEKHA7, ZNF98, HDHD5, CDKN2A, TPH2, COL4A1, CREBBP, TBCEL, SMARCA1, CDH7, NFIA, PRDM15, LOX, UAP1L1, TTLL13, CMTM4, TCEA3, PCDH9, FRMD4B, CCSER1, USH2A, AMPD3, CEP83, DBT, MAP3K13, INTU, PTEN, TMEM120B, AADAT, CACNA1D, CSMD2, BCAS3, SCUBE1, ARHGAP10, CRPPA, NXPE2, LIN28B, LAMA2, GRM3, SYNE1, EXOSC8, GANC, PRKCD, DBX2, EMC1, COL15A1, ZBTB8A, MT-CO1, PATJ, LMO2, SNTB1, TFPI, XRN2, ERCC1, GDF6, MOB3B, ACVR1, EPHB6, TNXB, CYB5R3, IDE, SATB2, SORBS2, COL5A1, VWA8, FMN1, MSH2, PIEZO2, TMEM161A, SERPINA3, CA8, SYT14, VPS26A, PLA2G4A, CCDC30, CNOT4, DIP2B, SLC7A2, GIGYF2, SLC12A8, MIS18BP1, FOXP2, B3GAT2, OOSP1, ZNF169, ANO7, UGT2B28, NALCN, TMEM116, AAK1, FBXL7, ARID2, FCHO2, NUAK1, FOXN3, FREM1, SIL1, NRXN1, FUT8, CDH19, PMS1, PKM, GRIA2, EPSTI1, FKTN, ARHGAP22, MZF1, EPHA6, EYA1, CPLANE1, HAUS8, PDE4B, IFT80, CHL1, PRICKLE2, PRDX6, SEMA5A, KDM5B, SNIP1, ASCC3, COL25A1, NXPE1, FBN1, MT-ND2, POC1A, TBCK, CXCL13, ERCC2, KYNU, MTMR6, FBXO43, CREB1, TNRC18, TEX264, PTPRG, MAML3, ENTREP2, WARS2, NOSIP, CHPF, TET2, TBXAS1, SYNDIG1, PHF7, RAI1, DGKB, PAPPA2, RNASEH2B, QTMAN, ZDHHC7, MYEF2, ATP8A2, RADX, CNTNAP2, ERCC8, SRP54, TBC1D32, TBL1XR1, MBOAT7, NEK10, NTF3, ACACA, ARSJ, IQCJ-SCHIP1, GLIS3, BAIAP2, CACNA1G, CLMP, LAMB3, FAM76A, ZNF106, MUC16, SRGAP1, FGF14, EDIL3, GKAP1, DR1, CA10, GRM5, STXBP4, ADCY8, ZNF365, NLGN1, FBXL4, GLCCI1, BTBD3, ELMO1, ANKRD11, LRRC52, MID1, FTCDNL1, LTBP1, SFXN1, SEPTIN9, SH3KBP1, GFRA1, FEZ2, RFX3, DOCK7, MCC, RIF1, KDM7A, HERC2, CPA6, ARSI, IQGAP1, SIK3, UFL1, GPC4, LHX8, ABCC11, CPEB3, TNFSF11, KDM6A, SAMD3, DCAF10, STRADB, RUFY3, PPFIBP2, ATP6V0A1, DIXDC1, GREB1L, CAAP1, KCNT2, ST14, SLX9, NELL1, CDH8, EPB41, ZNRF3, ASPDH, NFKB1, LYRM7, ANO6, FGF13, PPM1D, DOCK4, BCL3, PHTF1, GRIK2, THBS4, SYT1, CDKN2B, ZDHHC11, TXNL4A, PDE1C, ADAT1, ATP6V1E1, NDUFA8, EDA, MARCHF5, SPTBN4, JAKMIP1, SNAP25, AMOTL1, SLC38A4, LMX1A, KCNK9, GMDS, NCAPD3, ZNF423, DERA, RPLP0, RUVBL1, MPHOSPH9, PTGER3, SVEP1, NPC1, APEH, PPM1A, DSG2, TTN, ERC2, RHAG, SFMBT1, CEP89, C7orf33, ABCD2, KIAA0586, CPB1, NAV2, ANKRD26, CCDC15, EPS15L1, KCNQ1, SSBP2, ANKFN1, GUCY1A1, ADAMTS12, MS4A4A, ARID4B, SLC35F4, PUS7L, FSTL5, ULK2, GYS2, PDCD2, DIAPH3, SNCAIP, NR3C1, SERINC5, PARPBP, ABCA13, GCLC, SLX4IP, SRFBP1, EFCAB11, OR4N2, USP4, SBNO1, PANX1, CRIM1, LINGO2, SHARPIN, PKNOX2, NDST4, DCC, ENDOU, ALDH3A1, MUC19, VGLL3, APP, NIPSNAP1, DNAH14, STMN3, CD96, VWC2, ADAM9, EHHADH, STAG1, SIPA1L3, ARMH4, MED12L, CYP4F12, CNTNAP5, LATS1, OCA2, FAM149A, MFSD6, EGLN1, EEF1A2, TRPA1, LRRC32, SDC4, UPP2, PWWP2B, ITGBL1, KANSL1L, GNAO1, ZFP28, CREB5, CPNE3, CFAP20DC, TCF12, METTL24, PDZD11, MT-ATP6, LONRF1, HS3ST3B1, ANO2, NBEAL2, TRIOBP, KLHL14, PARG, RXYLT1, DMRTA1, SRRM4, DNAH1, FCHSD2, SLC26A4, PLEKHA6
